Paper: PMC11815673
Source: Rummagene, which extracts columns of genes from supplementary tables. Genes are given as human symbols even where the study used another organism, and not in the table's order.

Column: main.nxml-Table_1-Unnamed_3
Genes (11): TNKS2 MT2A KCNQ3 PRKCE TMX2 MAP2K2 APTX MGMT ZFHX3 BLK CACNA1A

Column: main.nxml-Table_1-Unnamed_6
Genes (11): CDKN2A KCNQ3 ASCC3 FOXP1 BLK TNKS2 CACNA1D AXIN1 RAF1 ALKBH3 PRKCA

Column: main.nxml-Table_2-Unnamed_3
Genes (17): CYP4A11 PTEN CYP24A1 PDE2A APTX PRKCA BLK CBX4 AXIN1 PINX1 CDKN2A DLG2 HSD11B1 TINF2 PRKCE EGFR ADCY1

Column: main.nxml-Table_2-Unnamed_6
Genes (16): GHR XRCC5 APTX ABCB1 MGMT ZFHX3 GRIN2A PRKCA PDE11A PRKCE CBX2 NEIL2 BLK ADCY9 LAMB1 CDKN2A

Column: main.nxml-Table_3-Unnamed_3
Genes (5): MAP2K2 PRKCE TMX2 BLK MGMT

Column: main.nxml-Table_3-Unnamed_5
Genes (5): RAF1 ASCC3 PRKCA AXIN1 CDKN2A

Column: main.nxml-Table_4-Unnamed_3
Genes (10): AXIN1 PTEN CYP4A11 BLK PRKCA CYP24A1 TINF2 DLG2 PRKCE PDE2A

Column: main.nxml-Table_4-Unnamed_5
Genes (10): PRKCE PRKCA NEIL2 ABCB1 CDKN2A MGMT XRCC5 PDE11A GHR GRIN2A

Column: mmc1.pdf-3-SNP1; mmc5.pdf-9-SNP1
Genes (12): KCNQ3 TIMM50 TNKS2 PRKCE ST8SIA5 EPHB2 ZFHX3 BLK MGMT ABCC1 GSTP1 APTX

Column: mmc1.pdf-3-SNP2; mmc5.pdf-9-SNP2
Genes (12): AXIN1 BLK CEP72 CLCN2 ALKBH3 ST6GALNAC3 ZYX CDKN2A TNKS2 CUBN KCNQ3 PRKCA

Column: mmc1.pdf-4-Unnamed_3; mmc5.pdf-10-Unnamed_3
Genes (5): BLK MGMT ABCC1 PRKCE EPHB2

Column: mmc1.pdf-4-Unnamed_5; mmc5.pdf-10-Unnamed_5
Genes (5): CUBN AXIN1 ZYX CDKN2A PRKCA

Column: mmc1.pdf-6-SNP2; mmc1.pdf-102-Unnamed_1; mmc5.pdf-12-SNP2; mmc5.pdf-108-Unnamed_1
Genes (8): PTEN AXIN1 BLK DLG2 CDKN2A CYP4A11 CYP24A1 TINF2

Column: mmc1.pdf-6-BEACON; mmc5.pdf-12-BEACON
Genes (16): AXIN1 SEM1 DLG2 CYP24A1 TMOD1 EGFR BLK TINF2 ADCY1 CDKN2A APTX CBX4 CYP4A11 HSD11B1 PTEN PINX1

Column: mmc1.pdf-6-Unnamed_3; mmc5.pdf-12-Unnamed_3
Genes (14): MGMT ABCB1 GRIN2A GHR RNF43 ZFHX3 CDKN2A LAMB1 ADCY9 NEIL2 BLK CBX2 APTX XRCC5

Column: mmc1.pdf-102-Unnamed_3; mmc5.pdf-108-Unnamed_3
Genes (8): XRCC5 BLK MGMT GHR CDKN2A GRIN2A NEIL2 ABCB1

Column: mmc1.pdf-127-SNP1; mmc5.pdf-133-SNP1
Genes (9): PAG1 PTK2 ZFHX3 TMX2 JAK1 NID2 PRKCE CACNA1A LAMA1

Column: mmc1.pdf-127-SNP2; mmc5.pdf-133-SNP2
Genes (10): COL4A1 PRKCA CACNA1D TXNDC11 SRC LYN ASCC3 IL2RB ALKBH3 QARS1

Column: mmc1.pdf-128-Unnamed_3; mmc5.pdf-134-Unnamed_3
Genes (5): TMX2 NID2 PTK2 PRKCE PAG1

Column: mmc1.pdf-128-Unnamed_5; mmc5.pdf-134-Unnamed_5
Genes (5): ASCC3 COL4A1 SRC PRKCA LYN

Column: mmc1.pdf-129-SNP1; mmc5.pdf-135-SNP1
Genes (10): CYP2C9 NME9 TRPS1 MSRA DOCK2 ALDH1B1 DLG2 TXNRD2 PRKCE CYP2C8

Column: mmc1.pdf-129-SNP2; mmc5.pdf-135-SNP2
Genes (9): ALDH4A1 BRAF ZFHX3 GRIN2A PAK2 PRDX5 CYP2B6 PRKCA PRKDC

Column: mmc1.pdf-130-Unnamed_3; mmc5.pdf-136-Unnamed_3
Genes (6): TXNRD2 TRPS1 DLG2 CYP2C8 ALDH1B1 CYP2C9

Column: mmc1.pdf-130-Unnamed_5; mmc5.pdf-136-Unnamed_5
Genes (5): GRIN2A CYP2B6 ALDH4A1 BRAF ZFHX3

Column: mmc2.xlsx-A-Gene
Genes (491): TELO2 PPP4R2 GSTO1 PPP4R4 RFC5 NSMCE2 CAT EPHA2 CYP2C8 ALKBH2 RDM1 SLX1B NAV3 PCDH17 DCLRE1C XRCC1 GATA6 FANCM CYP26C1 ALDH1L1 ALDH1A2 TXNDC17 NHEJ1 SOX2 GSTP1 INO80 LIG1 SEM1 CYP3A5 CUL3 DMC1 CYP46A1 ERCC6 H2AX SOD2 GPX6 RASA1 POLD4 PTGIS KHDRBS2 ELF3 DDB1 HOXB6 CYP17A1 CYP3A43 CYP2A7 ALDH1B1 MUS81 PARP2 TSHZ3 TBX4 APLF SMC5 POLE SLX1A RAD51 PALB2 CYP2A6 MGMT XAB2 POLH CYP51A1 MLH3 CYP2D6 HFM1 POT1 NFE2L2 GSTZ1 PPP4C CNOT12 GSTA1 NEIL2 FOXF1 CUL5 TOP3A GLRX2 CYP4F3 TMOD1 KCNQ3 DKC1 ERCC8 MNAT1 RECQL5 CCND1 NOTCH1 POLE3 VEGFA POLM PTGER3 FTL GPX7 GEN1 MSH6 SMARCAD1 TXNDC2 PTGER2 ERBB2 KAT5 BRCA2 GPX1 MAP2K7 TDG PINX1 CDK6 MLH1 TP53BP1 CDKN2A NOP10 GLI2 FGFR1 CYP11B1 CYP3A4 SMUG1 RECQL4 CFTR LRRK2 GATA4 MT1F POLE4 APC CYP2A13 CD1A NME8 ALDH18A1 CCS TINF2 CETN2 XRCC6 ALKBH3 RAD51B POLD2 BLK GSTA3 CYP2J2 CYP27C1 RARA TXNDC9 PTGIR HELQ CYP2C9 MGST3 TEP1 SMAD2 TNKS CDK7 PTGS1 GPX3 POLE2 CRTC1 RBX1 TXN MT1X MT1E TERF2 PLA2G4A CYP4F12 LPA BARD1 KLF5 PRKDC TPPP CYP20A1 ALDH4A1 TP63 APEX1 NEIL3 RFC3 TXN2 PTEN SOD1 HPGD CYP4A22 CYP27B1 RPA1 UIMC1 PPM1D BLM RAD54L RMI2 RPA2 NFATC2IP PBRM1 POLB CYP21A2 BARX1 IGF1R PLA2G10 ALDH1L2 DNA2 CYP4Z1 SMAD4 ALDH2 TERF2IP MBD6 ELOC LIN7A HOXC4 GSTA2 ZSWIM7 RNF168 CYP4F22 TP53 DNAH7 TBX5 CYP4X1 JAK1 CEP72 POLD3 PRDX2 NIPBL ASCC3 RARB RECQL TMX3 CYP1B1 TXNRD3 SMARCA4 ALDH3A1 CYP2S1 PTGES2 CYP27A1 CDH1 TOP3B CTNNB1 GTF2H1 ALDH16A1 PARPBP ERCC1 EGFR TCEA1 SWSAP1 XRCC2 RAD51C FGFR2 SPO11 CYP24A1 POLL CYP26B1 GPX5 EME2 ALDH6A1 CCDC102B EPHA3 TERF1 NTHL1 POLQ UBE2A PRDX3 TMX2 RMI1 EPHX3 RAD23B XRCC3 BRIP1 GCLC CYP4F2 RTEL1 KRAS ACD ASZ1 CYP7A1 TXNIP POLD1 CYP39A1 TMX4 MET CYP2C18 LDAH MUTYH GCLM RNF43 CYP2C19 POLK ALDH5A1 BRCA1 AXIN1 ARID1B SCN3A MUC6 PTGDS ALDH3B2 GSR PTGER1 EPHX4 RNF8 MSH3 PAXIP1 RPA4 TBXA2R MYC CHL1 CYP1A1 TBXAS1 GHR SIN3A HMGB2 TXNDC11 MT1A NBN GLRX5 GPX2 MAP3K1 CYP7B1 MSRA XPA EME1 TRPA1 CCNH ARID2 TXNDC8 DDB2 GSTT2B MT1H CUL4A XRCC5 PARP1 CYP19A1 ABCB1 OGG1 TNKS2 CYP8B1 NHP2 ERCC5 EPHX1 MRE11 NXNL1 ACVR2A PARP3 HMGB1 PARP4 RFC1 CYP3A7 PCNA GSTK1 NSMCE3 LIG4 SATB2 TXNRD2 GLRX3 GAR1 COIL PNKP ALDH3A2 PMS2 GSTM1 PTGDR2 EPHX2 RAD54B MYCN CYP2W1 TMX1 RFC2 MDM2 PRDX6 PTGES ALDH9A1 CYP4B1 ALDH7A1 GLI3 CYP4F8 ALDH3B1 GTF2H5 TRPS1 GTF2H4 MPG ELOA UVSSA PRDX1 PMS1 RPA3 TDP1 INSYN2B ERCC2 CHD4 PIK3R1 CYP11A1 ERCC4 UNG GSTT1 CYP2E1 PTGER4 FOXP1 CYP2F1 ASCL2 ALKBH1 APTX MT1M PDIA6 EHF SELENOP XRCC4 WRN HTR3C ERP44 EXO1 ABRAXAS1 TERT RFC4 MT2A GSTM4 SLIT2 CRISPLD1 HOXB7 GSTO2 KDM6A GPATCH8 MT1B GTF2H2 PTGS2 MMS19 PARG TXNL4A PTGFR RBBP8 TXNL1 ALDH8A1 FTH1 GSTA4 TXNDC5 CCND3 ERCC3 TXNDC12 FBXW7 RAD50 NME9 GSTM3 PRDX4 DNTT GSTM5 ZFHX3 TGFBR2 APEX2 ALDH1A3 GDF7 CYP1A2 POM121L12 HOXA13 CDX2 NSMCE1 CYP4A11 MBD4 CYP2B6 SOD3 CYP26A1 GPX4 MGST2 GTF2H3 SRXN1 CYP4F11 CYP2U1 NEIL1 PTGDR SMC6 TXNL4B LIG3 PRDX5 GSTM2 CYP4V2 PTGES3 PIK3CA HNF4A TXNRD1 FEN1 GSTA5 GLRX HPGDS ELOB RAD51D CYP2R1 HOXB5 ALDH1A1 MSH2 NSMCE4A TBX1 RAD23A PRXL2B PPP4R1 EID3 MT1G BRAF HMOX1 NKX2-1 ARID1A CCNE1 MGST1 NQO1 RAD52 XPC CYP11B2 GSTT2 RIF1

Column: mmc3.xlsx-A_Overall_PartA-gene1
Genes (327): TNKS2 WRN PARP1 PTGDR ACVR2A HFM1 ZFHX3 CCND3 ALDH4A1 TRPA1 SRXN1 ARID1B ELOB GTF2H5 TINF2 APTX CTNNB1 GLRX2 CUL4A CRTC1 CYP4F12 ASCL2 TXNDC9 LDAH ERCC3 NME9 CYP27C1 ABCB1 ERCC4 PBRM1 PRDX1 GPX5 NTHL1 XRCC3 GTF2H1 MSH2 CYP4B1 CYP2W1 ERCC1 GATA6 MYC MRE11 GLRX3 TXNL4B ASCC3 EPHX2 CYP20A1 MNAT1 GSTM3 NEIL2 MAP3K1 MGMT NHP2 PMS2 PRXL2B KAT5 RPA2 PTGES2 TP63 CDX2 VEGFA TXNRD3 POT1 MGST3 GLRX MET CYP4X1 LIG1 NBN NHEJ1 ARID1A TOP3B RAD50 EPHX4 RECQL5 SMAD2 POLQ GSTM4 XRCC2 CYP3A5 GCLM ERCC6 GSTP1 KCNQ3 GLI3 PTGER4 SATB2 MLH1 CYP51A1 JAK1 PTGIS CRISPLD1 CYP2C18 GSTA2 MSH6 PTGFR ERCC5 CNOT12 PRDX3 RAD51D RNF8 ZSWIM7 BARX1 TXNDC11 EXO1 CYP39A1 NME8 RARA ALDH3B1 CUL3 POLE3 MPG GSR CD1A ALDH3B2 HTR3C NIPBL CYP4Z1 FEN1 EPHX1 RFC4 MYCN TMOD1 APC RAD51B RMI2 MUS81 CYP8B1 CYP27A1 PTEN EME1 PARP4 FANCM TCEA1 TXNL4A CYP2C9 CDH1 DNAH7 TXNDC5 RNF43 TBXAS1 XPC TERF2IP ALDH1B1 GPX1 PPP4R2 ALDH7A1 RAD54L AXIN1 ERBB2 PPP4R1 CAT FGFR1 GEN1 CCND1 RARB INSYN2B SEM1 PARG XRCC5 RECQL4 GSTA3 CYP46A1 SMC5 CYP2A7 CCS RAD54B CDKN2A CFTR DCLRE1C DNA2 PTGER3 FTH1 NSMCE1 PDIA6 CEP72 POLH APLF POLK TXNDC17 GPX6 TMX1 PTGDR2 NSMCE4A PLA2G4A GPX2 CDK6 CYP7B1 CCNH RNF168 RBBP8 GHR POLE4 BLK GCLC GATA4 TXNDC2 FOXF1 GSTK1 UIMC1 CYP4F22 CYP17A1 ELF3 FOXP1 PTGES ALKBH1 CYP11B2 GPX4 HMGB1 TRPS1 GLRX5 CYP7A1 MSRA ERP44 LIG4 TERT ALDH9A1 ALDH5A1 PAXIP1 GLI2 GTF2H4 TP53 ALDH1L1 PCDH17 ALDH8A1 MUC6 TMX4 MMS19 POLE2 CYP2E1 CYP3A43 SLX1A EPHA3 GPX7 MT1X CYP3A4 CYP2C8 ERCC8 CYP2R1 BRCA2 TMX2 ALDH3A2 GPX3 ALKBH3 RPA1 SOD2 POLD3 POLD2 XRCC1 RTEL1 POLM PTGDS ALDH1A1 SOX2 TNKS ALDH18A1 TXNRD2 EGFR TGFBR2 SCN3A TXN PTGS1 NSMCE2 TXNDC8 GSTA4 TXNIP ALDH6A1 BRAF CYP11B1 POM121L12 PTGIR H2AX RAD23B CYP1B1 PRDX5 CYP21A2 MSH3 CHL1 POLL SELENOP MUTYH ELOA GSTA5 FGFR2 EPHA2 KHDRBS2 SMARCA4 HOXA13 TERF1 CYP4A11 CYP26B1 PMS1 TDP1 PPP4C MBD4 RPA3 PTGER2 NFATC2IP KLF5 PRKDC CYP2J2 CUL5 BARD1 XRCC4 RFC3 PINX1 TSHZ3 RIF1 PTGS2 ELOC LPA NOTCH1 OGG1 SMC6 APEX1 CYP2C19 RFC2 TEP1 PIK3R1 PALB2 ASZ1 CDK7 PRDX6 EHF CCDC102B NFE2L2 PIK3CA

Column: mmc3.xlsx-A_Overall_PartA-gene2
Genes (329): ALDH8A1 MPG CCND1 CUL3 ASCC3 GLRX5 GSTA3 ALDH6A1 RMI1 NKX2-1 ALDH1B1 TNKS2 PCDH17 DKC1 TXN2 XRCC5 GLI2 TMX4 FANCM RFC4 EGFR TCEA1 TXNL4B TOP3B ELOB ALDH7A1 CYP2C18 GSTT2 KAT5 FTH1 GTF2H4 CYP2E1 GATA4 ERCC4 XPC ERCC6 TOP3A FGFR1 GHR VEGFA UIMC1 PTGDS MLH3 ERP44 CYP3A5 ERCC5 TERF1 MRE11 LIG1 CYP20A1 POLD1 TXNDC8 RAD23B LDAH XPA PDIA6 RARA PTGIS PTEN FTL SELENOP EPHA3 GSR BRAF TXNRD2 ASZ1 PLA2G4A H2AX TXNDC2 CYP2C19 RIF1 NOTCH1 PMS2 ALDH3A1 DDB1 POM121L12 HTR3C NME9 MT1X TBX4 ERBB2 TBX1 TINF2 CDK6 GSTA4 BRCA2 ASCL2 RAD51B ALDH3A2 PTGER2 PAXIP1 MSH3 CYP2W1 CYP46A1 BRIP1 SCN3A COIL DCLRE1C RECQL5 GPX3 CDKN2A SMC5 ABCB1 PCNA CYP27A1 CYP2C9 RTEL1 RPA4 PPP4C CYP4F22 GLRX3 MGMT GSTK1 ERCC1 OGG1 ALDH5A1 BRCA1 MMS19 POLQ TXNL1 SOX2 PPP4R2 CYP2C8 XRCC1 TDP1 XRCC3 NTHL1 NXNL1 CUL5 POLD2 CYP17A1 PTGES NSMCE2 LPA ERCC2 NEIL2 TERT POT1 HMOX1 FEN1 GLI3 NHP2 ALKBH1 ZFHX3 GPX6 PRDX5 SRXN1 MAP3K1 GPX1 SLX1A MSH2 CYP4F2 CDX2 CDK7 GSTA5 RPA3 LIG3 PINX1 XRCC6 TBXA2R CYP4F11 PARP4 TBXAS1 APTX ALDH1L1 AXIN1 RDM1 TEP1 ALDH1A1 MYC CYP7B1 PARG CETN2 MLH1 EME2 EHF XAB2 RAD51D PPP4R4 CYP2A7 KDM6A GTF2H5 CUL4A TERF2IP SOD2 SPO11 KCNQ3 CDH1 TMX2 XRCC2 PIK3R1 GPX4 TXNDC11 MUC6 MSRA PTGDR2 LIG4 RARB KHDRBS2 NBN GATA6 PTGIR RAD23A ALDH3B2 CYP21A2 GCLC CYP4F8 RFC3 CRTC1 MNAT1 RAD51C ELF3 TRPS1 SMARCA4 MBD4 FOXF1 GSTA2 CHL1 MUS81 RNF8 MET SEM1 PRKDC UBE2A TRPA1 CYP24A1 SOD1 APEX2 TXNDC17 TMX1 FGFR2 CFTR GSTZ1 PTGES2 RNF168 TXNDC5 NFATC2IP PTGS1 APEX1 PNKP CCND3 CCS RNF43 GLRX TMX3 CCNE1 ALDH3B1 ALDH9A1 PRDX3 CYP51A1 POLE2 RAD50 ALDH18A1 POLL TERF2 POLE3 TP53 GTF2H1 RPA1 ALKBH3 NSMCE1 EPHX3 CAT TXNRD3 PRDX4 TP63 SATB2 MAP2K7 TSHZ3 HNF4A PALB2 NSMCE4A RBBP8 HMGB1 TMOD1 ALDH16A1 HOXA13 CCDC102B EPHX2 CYP2F1 APC TXN PBRM1 TGFBR2 ERCC8 ACD GSTM3 RMI2 PLA2G10 CYP4B1 NQO1 WRN CYP8B1 ARID1B GSTP1 NME8 INSYN2B BARX1 BLK CYP2A13 PTGER1 EXO1 BARD1 GPX2 CNOT12 EME1 PARP1 CYP11B1 PTGDR CYP2R1 XRCC4 TNKS SWSAP1 ZSWIM7 SMAD2 KLF5 NIPBL MT2A CYP2B6 PRDX2 TELO2 DDB2 CYP2S1 PPP4R1 CYP39A1 FOXP1 POLD3 CYP7A1 CRISPLD1

Column: mmc3.xlsx-B_Overall_PartB-gene1
Genes (517): CYP39A1 IRS2 POLD3 ST6GALNAC5 ACOT11 TNK2 NHEJ1 PFKFB3 PRIM2 GRB2 ABCC4 HNMT PDX1 RRAGD PLAAT3 ATP6V1G3 TYRP1 ABCB1 KCNQ5 GGPS1 GNG2 HACD4 ITGB1 ALCAM PIK3CG HTR1D DERL1 NR3C1 RNF43 SEMA5A ABCG8 ZP4 JAK2 RSPO2 FANCM RPA3 TLE1 PTK2B SLC8A1 CACNB4 PHC3 PCSK1 PKP1 MRE11 POLD2 AGO2 TCF7L1 CACNA2D1 SLC26A7 SLIT3 PRKAR1B ST3GAL6 HNF1B DGKI GABBR1 DGKD CASP8 ADCY1 PCCB ARSG CTNNA2 TRIM33 LRRC8D SMAD2 CSGALNACT1 ATP6V1B2 PANK1 LOXL2 ALDH9A1 MEF2C HLA-E SPTA1 WNT3A UCK2 CYP7A1 MAPK14 C7 KCNK5 ACADSB HDAC2 TEK FHIT AK8 ACVR1 PIK3CB DPYD B3GNT2 GRIK4 NPY FGF10 MET KCNK1 DDC CACNA1S ALOX5 BOC ASS1 KCNQ1 ADCY5 CUBN RAMP1 AK9 SLC26A9 WNT8A NRP2 CHMP4C AKR1A1 FOSL2 CACNA1B REN RUNX3 NUS1 FASLG RAF1 HTR4 NT5C2 SLC9A9 OSBPL9 GSTA4 FOXK1 PRKCE RPA1 FBN2 ROCK2 APOB SLC1A3 SLC22A1 GRIK3 NUDT12 B4GALT1 CD247 EGFR LAMB1 ELF1 SLC22A8 MAPKAPK2 IFNLR1 ACSL5 SLC30A5 MLLT10 PARD6G HLA-DRA NTRK2 KCNN2 ATP6V0A4 TBXAS1 SLC26A2 TOMM20 MTMR2 ATP6V0E1 SGK1 DYNC1I2 PKD2L1 SLC7A7 FZD5 NPAS2 HLA-A ABCC1 KCNK3 AGTR1 PTPRF NEK9 ARID1A PIK3R1 TNFRSF10B WNT7A KCNJ3 NTRK1 COL17A1 PTPRD PPP2R1B B3GNT7 COL11A2 EXOSC7 ADCY2 LYN TP73 SDC3 ABCA12 PLCB1 NTNG1 AGT ST3GAL3 TNRC6A PPP2R5A ATP6V0D2 RRAGC PFKP CHEK1 TAL1 FOS AMPD3 ST3GAL2 TOM1L1 MAN1A2 ALDH1L1 DSE ADCY8 PRKDC SLC5A9 PLXND1 CHD5 STK3 BCKDHB PPP3CC PLA2G5 RAD51B LPL IL1RAP CNOT11 LIN28A GRIA1 ELMO1 ACOT7 EXOC2 EFNA5 CCT7 NFIA MSH6 ABLIM3 SYN2 CPA3 PCF11 ADCY9 SCNN1G MLH1 GSTA2 SDC2 ST6GAL2 B3GALT1 PTGS1 SFXN1 AKR1C3 GFPT1 NTN1 NT5C3A KCNE3 KCNMB2 RING1 ATF3 MTR GPC2 PDE11A ST3GAL1 ST6GAL1 CHST3 THEM4 CALM2 CMPK1 LCK NOTCH4 LPCAT1 PHC2 DOCK2 CDC16 CHMP7 CPS1 EPHB2 NGF OSBPL3 CBX2 CREBBP DLL1 NCAPH BCL2 CYP7B1 ARSK RSPO1 COL11A1 BHLHE40 PLCG2 CREB5 OSBPL7 FZD6 IL12RB2 ATP5PB CBL ZBTB17 IRS1 INSIG2 IDI1 BNIP3 PIP5K1A SCP2 GADD45A JAK1 NAMPT DLG2 C8A RCC1 ROR1 PAK4 UST ABCB11 PLXNA2 ARSB POMGNT2 EXT1 ZP3 OSBPL10 AK5 TRPM3 GBE1 OSBPL6 ITGA4 EPHA8 PRKN PADI2 KDM1A CACNA1D PLXNA1 PDE4B ATF6 MSH2 HIPK2 SLC18A1 LRRC7 ALDH7A1 ITGB6 ACOT12 DUSP10 EIF3H SDHC ST6GALNAC3 HK2 AQP1 DGKG RUNX2 PRKCD PBX1 NCOA2 NID1 CHST13 ADCY3 EXO1 COL4A4 ATP6V1C1 KCNK2 GALNT13 AKR1D1 DAD1 FGF1 TLE4 BLNK RIPK2 STAT1 ITGA6 GNB1 ITGB3 RAD23B TCF7 PDE10A JUN RFC2 ALDOB LAMB3 ERBB4 PRKCI POMP CA6 MAD2L2 ATP6V1E2 EIF3B NECTIN1 CASP9 CLTB DLG1 MTHFR RANBP9 ENTPD3 SYK NCF2 GRIA4 RYR2 KCND3 STX7 PSMD13 DGKB B4GALT4 ELOVL5 FOXA1 SLC1A7 EPHB1 PLA2G2A CALCRL XRCC4 PAK2 PSMB7 PLCE1 TGFBR2 PDE4D GRIK2 CREB1 PLB1 PLA2G4A FOXP1 ITGA9 ITPR1 CUL2 NAT1 GNAI1 PRLR HSD17B4 UBP1 PRKACB MCEE MYH14 ATP2B4 PAG1 ATP2B2 GPC5 APOBEC3A CPT2 MTA3 RXRA PRKCB ST3GAL4 BAK1 NRG2 RAC1 WNT2B MLLT3 COL4A1 CADM1 LPIN1 NCK2 WNT4 TNFRSF10A AK4 SLC6A11 GRAMD1C ACAA1 GNG4 DUSP4 NEUROD1 GRHL3 MYC ACSL3 CA13 CHST12 CHMP6 CDC42 PTPN2 SOAT1 YAP1 SLC8A3 HSD17B7 HDAC9 SEMA3A RPA2 INPP1 LIFR DIO2 GHR FUT9 B3GLCT ALDH5A1 SLC1A1 CHST2 HDAC4 HLA-DQB1 CADM3 ACTN2 EXTL3 GNAQ AKR1C2 ELOVL4 PDE1A CHMP2B SCNN1B ITGA1 ITGAV GLB1 GPC1 EPHA4 CAMKMT KIRREL1 NOSTRIN SLCO2A1 MOCS1 F7 COL5A1 SEMA3E SAG LINC02210-CRHR1 PTGS2 SLC6A3 SH3GL2 CHSY3 GRIN2A LCP2 UNC13B INSIG1 SUCLG2 FAAH P2RX1 PIGQ PLXNA4 COL4A3 CACNA1E GRAMD1B NPAS3 EPHA2 KREMEN2 PSMD1 HDAC11 IL2RA PC BIRC2 ATP6V1C2 YWHAB ATP6V0E2 MDH2 WIPF1 ESR1 PDE2A WWTR1

Column: mmc3.xlsx-B_Overall_PartB-gene2
Genes (478): FOXP1 GRAMD1B TJP2 DCT SYN3 SDC2 CHST2 CBX4 EFNA5 CHMP4B SPTBN1 ITGAV ELMO1 CREB5 SDC4 VPS37C TSG101 TRPM2 DGKE PDE10A KCND2 ITGA3 SMC2 SLC9A3 MTHFD1 PTGS1 XRCC1 ST6GALNAC2 EDEM2 ATP2A1 CTNNA1 IL12A PTPRD SLC6A2 GYG1 ACAD8 ATP6V0E2 FZD2 AK7 SFXN3 GNAI1 HDAC2 LIG4 MAVS PLCB1 SEMA4D TP63 STX8 CACNA1A HDAC11 SLCO2B1 NFIC KCNJ6 IFNAR1 PEX11G NRP1 MBOAT1 SNAP25 CTNNB1 SYK CHMP6 ST3GAL5 PLA2G6 PAK1 ST6GALNAC5 EP300 NFATC2 PTPN1 SRC ATF3 SLC8A3 FAS TNRC6C PCSK2 PDE2A CPA3 FGF1 DUSP1 SMC4 CDON PIK3R2 ATP6V1C2 ZP2 PDX1 SLC6A1 DSG1 CYP46A1 NEDD4L CPT1A SLC4A1 RIPK1 DGKB HDAC9 DIO3 PIK3R1 HSPG2 ABCC4 RBBP8 CBX6 LRRC4C MME PLXNA1 CHST15 CASP7 MET SUMO1 OSBPL3 RYR1 NOTCH1 B4GALT4 CACNA2D1 SREBF2 SLIT1 ACOX2 CYP7B1 OSBPL5 SLC7A10 PSMD12 CLTC GNG7 GRIK1 CADM1 PRKCA CD6 PAK5 PRKCB WNT7A TLE1 LARGE1 SOCS1 PFKL CHMP4C FOXK2 GABBR2 RB1 LAMB1 WNT3A WNT11 ACTB SLC1A6 RAD51D METTL22 GADD45G ITGB1 ELOVL5 ITGB3 CLCNKB MAP2K6 PIK3CG IRS1 PDE1C GRAMD1A SHANK3 ATP6V1G1 ABCC1 REV1 SEMA3A MAML1 OSBPL7 PPP2R1A RPA3 DLG2 CALM1 FGF19 DGKG AKR1C3 COL1A2 WASL IMPA2 PDE9A HPSE2 NELFCD INSR ADCY8 SOCS3 IL2RB EXO1 DUSP8 EPHB3 BCL2 NECTIN1 ALOX15 POLD3 RFC3 IL21R CA4 GPC6 SEMA3E SLC26A11 CACNA1B LSS NECTIN2 PARD3 RSPO4 KCNK10 ACOT12 ATXN3 ATP6V0A1 SULT2A1 RPTOR DGKZ B4GALT1 AKT1 GRHL2 AKR1C2 CHST3 AMPD3 ROCK1 SLC7A5 PANK1 AKR1D1 PFKP MOCOS MYH9 IFNB1 NID2 ESR2 JAK2 ARSK MVB12B EGLN3 TNFSF10 ENTPD6 ABCG1 ADCY1 MCCC2 DGKI STX16 ADCY9 GALNT1 SEC63 CSGALNACT1 GOT1 CACNG6 STK11 PKD1L3 GSTA3 MAPK1 PTGES NDUFS7 XYLT1 BLNK VAV2 EPHB1 ABAT NOTCH3 ATP6V1B2 ACSF3 FTCD SLC8A2 SLC22A3 DYNC1I1 PTPRN2 PLA2G4C PYY TNRC6A PRKCQ RAC2 GNG2 GRIN2A TEAD1 ST8SIA5 HTR1E CTSG ST8SIA6 GTF3C5 LRRC8A ATP6V0D2 STAT4 RUNX1 GRIK2 ASS1 FGFR2 FUT2 PLXNA4 PIGP HNF4A GRIK4 CHST1 PARVA KCNE1 CRKL GFPT2 CACNG2 ALOX12 ELOVL2 AK9 DCC RCOR1 PARD6B MYC SMAD2 P2RX1 KCNMA1 PRKN BHMT PANK2 CHST12 PSMD2 PCCA HACD4 TBL1XR1 CNGB1 HLA-B ESR1 FOXP4 KCNQ3 CACNG1 POLR3A COL4A3 GPC5 ATP2B2 SLC26A3 CACNA1D KCNK1 ST3GAL2 IFNGR1 IMPA1 HLA-C CHST6 YAP1 MAPKAP1 ROR2 NTRK2 HNF1B C5 TOM1 BDH1 IRS2 AQP4 PTPRS SLC1A1 CD247 CRYBB2 EPHA3 ABLIM1 RPA1 HCK ALOX5 JAG1 ACE MAP2K2 NRCAM POLR3F XRCC4 SLC26A7 KCNJ16 PARP8 GAS6 MEF2C PTK2 RBCK1 NT5M DOCK1 EGFR HSPA2 ST8SIA3 SLC30A8 ALDH7A1 VAV1 CUL4A CHCHD3 GNA11 FOXP2 FBLN5 NGFR CSF2RB CACNB2 PIK3R5 ITGA2 KCNJ12 EFNB2 ARID1B COL5A1 ACTN1 CDH2 FOS EIF3F COL4A2 AK8 GRIA4 MAS1 POU5F1 ETS1 SNRPB2 NAT2 GPT2 SUCLA2 CRYAA ST3GAL4 ACOT13 DUSP5 EPHA4 ZAP70 ADCY2 MFNG PIGQ DOCK2 ST6GAL1 ABL1 BMAL1 DPYS MTA3 GRB2 NCF4 RSPO2 EXT2 ACOT1 BMPR2 TCF7L2 C6 CLTA COL4A1 PSMA6 ADCY7 RAMP3 AKR1C4 MTHFD1L COLGALT1 STX6 SV2C OSBPL1A NRG1 RSPO3 SDC1 ANGPT4 CBL NUDT15 LATS2 ATP6V1C1 CHST9 CPSF2 MAML2 PLCB4 GTF3C1 TFAP4 HLA-DPA1 PLCG2 ITGA9 LIG3 DGKH HLA-DQB2 EPHA7 LPIN2 LAMA1 LOXL4 LAMA5 KCNJ5 SKA1 MYH10 PDE4D PLB1 EXOC4 COL5A3 ACTN4 FLT1 SMOX MAN1A1 PLA2G4A STK3 LMBRD1 ST3GAL1 COL1A1 GHR UST KCNN1 CSNK2A1 INSIG1 COL11A2 ANGPT1 CDC27 WWC1 PARG ATP1A3 SLC1A2 IL1RAP ABCC3 ADA

Column: mmc3.xlsx-C_Males_PartA-gene1
Genes (305): CYP4B1 GSTA2 TBX4 MAP3K1 CDX2 PARG TXNDC8 HOXA13 NFE2L2 GSTZ1 SELENOP DNAH7 PTGER2 GPX4 PLA2G4A GPX2 PTGDR2 POLK PAXIP1 RAD23B CYP2C8 TRPA1 DCLRE1C PCDH17 H2AX GSTO2 POM121L12 EPHX1 PTGDS XRCC3 PRXL2B TBXAS1 CYP51A1 CEP72 XRCC5 ASCC3 GPX3 TXNIP ALDH3B2 EXO1 LDAH CYP2C19 SCN3A PTGFR MGMT EPHX2 NBN XPC BRIP1 FGFR1 CYP2E1 SMC5 TDP1 TRPS1 POLQ GSTM3 CYP2C18 RPA2 BARD1 JAK1 PARP4 GATA4 TXNDC11 NOTCH1 INSYN2B TSHZ3 MBD4 MET EPHA3 GHR GLI3 XRCC2 PTGER4 MRE11 NME9 GPX6 CFTR BLK MLH1 TERF1 MGST3 MPG ERBB2 SMC6 NSMCE2 CYP2W1 CDH1 ERCC6 ERCC8 RMI2 KLF5 FEN1 CCND3 FANCM CUL5 ELF3 RIF1 LIG4 RMI1 GLRX2 BARX1 POLH ERP44 TXNDC9 PINX1 NSMCE1 PRDX5 PBRM1 POT1 APEX1 MSH2 MSH6 MUTYH TELO2 GPX7 ZFHX3 RPA3 MUC6 APLF TP53 LPA ALKBH3 GCLC CYP2J2 ABCB1 CYP11B1 GSTA5 RARB GTF2H1 NME8 CYP20A1 PMS2 RFC4 FTH1 ALDH8A1 CCNH CYP21A2 TXNL4A TMX1 ALDH4A1 TXNL4B PALB2 SOD2 POLE4 ALDH18A1 CHL1 ALDH1A1 TXNRD2 PTGES TXNDC12 GSTA4 AXIN1 RPA1 FOXP1 PARP1 CYP4A11 ALDH6A1 EHF POLD3 RNF43 COIL BRAF ALDH5A1 PTGER3 GPX5 ASCL2 NTHL1 TEP1 TP63 GLRX3 ACVR2A CYP46A1 CYP7B1 DNA2 CYP1B1 GSTP1 CYP11B2 RTEL1 GTF2H5 MLH3 CTNNB1 PRDX6 GSR RAD50 HMGB1 MUS81 HFM1 TINF2 TXNRD3 MT2A CYP2A7 CYP8B1 PPP4C TERT FGFR2 SOX2 CYP39A1 MYCN EPHA2 DDB2 APTX TXN ELOB SLX1A VEGFA RAD54L TOP3A CYP3A5 KHDRBS2 APC MSRA SEM1 ERCC5 PPP4R2 GSTA3 NSMCE4A PLA2G10 UIMC1 CUL3 PMS1 BRCA2 CYP4X1 CYP27A1 GLRX5 CRISPLD1 WRN CDK6 PTGS2 CYP7A1 BRCA1 TXNDC2 POLE2 ALDH1L1 ELOA GSTM4 HTR3C GLRX MNAT1 PRDX3 PRDX2 ALDH1B1 GPX1 RNF168 CYP27C1 KCNQ3 CYP4F22 PRDX1 PIK3CA POLE3 MAP2K7 MMS19 NXNL1 EPHX4 TGFBR2 GTF2H4 CYP17A1 CYP2R1 GEN1 PIK3R1 CCNE1 GLI2 RECQL4 SRXN1 TXNDC5 GPATCH8 CD1A TMX2 PTGS1 CYP2C9 ALKBH1 CAT POLD2 MT1X CCDC102B CDKN2A PDIA6 RAD51B NEIL2 RNF8 ARID1B XRCC4 NHP2 CYP4A22 ALDH7A1 SATB2 TNKS TMOD1 PTEN ALDH3B1 PPP4R1 ELOC OGG1 EGFR GCLM ALDH9A1 MSH3 CNOT12 POLL PRKDC FOXF1 CYP3A43 ARID1A CYP26B1 MYC NHEJ1

Column: mmc3.xlsx-C_Males_PartA-gene2
Genes (327): ABCB1 FOXF1 CDK7 CYP7A1 FANCM VEGFA PTGS1 PPP4R4 ALDH7A1 TXNDC11 MAP2K7 RAD54B ERCC2 TBXAS1 GLRX BRIP1 CCNE1 SMARCA4 RNF8 NQO1 TSHZ3 GPX4 MSRA NHP2 PRDX2 NME9 CHL1 ALDH8A1 EGFR CYP2C18 DDB1 PTGER3 CUL5 APEX1 GSTZ1 CYP8B1 XRCC3 EPHX2 INSYN2B GHR TERF2 MNAT1 FGFR2 TERF1 GSTA5 POLD3 POM121L12 BARX1 EHF NXNL1 UBE2A PTGDR2 TMX4 FEN1 EXO1 PMS2 TMX1 RMI2 HNF4A CCND1 ALDH6A1 MLH3 TRPS1 TRPA1 EPHX1 PTGIS POLD2 JAK1 CYP24A1 KAT5 PTEN CYP17A1 ASZ1 WRN TOP3A PARP4 PARP1 APTX CYP39A1 CYP2S1 EME2 PTGER2 GPX1 CFTR ERBB2 PALB2 MT2A TXNDC9 ALDH3B2 ERCC6 CDKN2A POLL TCEA1 CAT PRDX5 PTGDR LPA EPHA3 RTEL1 PTGDS CYP2C19 NEIL2 SOD1 CUL4A CYP3A5 TERF2IP RNF43 NSMCE4A RPA3 MSH3 TERT PCNA MSH2 ALDH3B1 CDH1 CYP3A43 ASCC3 ELOB GSTO2 MYC TXNDC8 ALKBH3 FGFR1 XRCC5 MAP3K1 RPA1 CNOT12 MRE11 CYP2E1 TELO2 ARID1B KHDRBS2 LIG4 ALDH1L1 CYP26C1 TXNRD2 TMX3 CYP26B1 COIL RARA ALDH16A1 RBBP8 CYP2C9 CRISPLD1 PTGIR CDK6 TBX4 SATB2 BARD1 RAD50 CYP4F22 CYP2F1 LDAH NTHL1 RECQL5 ELOC RFC2 DDB2 TXNDC5 NSMCE2 HFM1 CYP21A2 TDP1 RFC3 ALKBH1 UIMC1 MT1X EPHX3 LIG1 MUC6 TOP3B DNTT GSTK1 HOXA13 GLI2 TMX2 CYP4F12 PTGES NME8 CYP4F2 TXN2 GLRX3 DNA2 AXIN1 CYP7B1 TXN POLQ PPP4R1 TINF2 TBX1 PINX1 TEP1 CCND3 NFATC2IP CUL3 TMOD1 TXNL1 HMGB1 PLA2G10 GCLC TXNRD3 GSR HMOX1 TXNDC2 MGMT RPA4 MPG LIG3 CYP1B1 CCS GSTP1 FTL ALDH9A1 MBD4 PARG SPO11 HTR3C PRDX4 CYP2C8 SMAD4 TGFBR2 ALDH5A1 TXNDC17 KDM6A MMS19 ALDH18A1 CYP2A13 XPC PRDX3 BRAF SCN3A CYP11B1 ERCC8 OGG1 GSTM3 TBXA2R ZFHX3 RDM1 SOD2 KLF5 BRCA2 PTGER1 TNKS RFC4 ERCC1 PIK3R1 XRCC4 XRCC1 MET TP63 SEM1 CYP4F11 ALDH1A1 PPP4C GPX2 CRTC1 CYP46A1 CTNNB1 CYP4F8 RMI1 PRKDC KCNQ3 ERCC5 ZSWIM7 RARB GSTT2 ASCL2 RAD51C GPATCH8 XAB2 PLA2G4A NIPBL GLRX5 PDIA6 CYP2A7 GATA6 H2AX POLD1 NHEJ1 GLI3 BRCA1 CYP2D6 RAD51B GEN1 GTF2H1 PPP4R2 SMC5 ALDH3A2 CCDC102B BLK RAD23A GTF2H5 NSMCE1 TNKS2 GSTA2 RECQL4 CEP72 CETN2 RAD23B DCLRE1C POLE3 NKX2-1 TP53 DKC1 POLE2 XRCC2 GATA4 PCDH17 RAD51D PNKP TXNL4A SRXN1 NOTCH1 GTF2H4 ALDH1B1 SMAD2 CYP51A1 GSTA4 CYP2B6 CDX2 EME1 CYP2W1 SWSAP1 XPA TXNL4B ALDH3A1 FOXP1

Column: mmc3.xlsx-D_Males_PartB-gene1
Genes (561): RAD23B GNG2 BCL2L11 WNT8A XYLT1 CHMP7 DGKB ATP6V0D2 KCNK5 HLA-DQB1 HLA-G ACAA1 TOM1L1 POMP PRKCD F7 NFIA INSIG1 GRIK3 LRRC8B CUL3 EPHB1 PTGS2 ELOVL4 CACNA2D1 HEXB HAO2 GALNT13 HNF1B NMNAT3 ATP2B2 CUBN OSBPL7 DUSP10 AGT EIF3B RING1 SLC20A1 PLA2G4A NID1 HCN1 KCND3 HNF4G LPL GRIA1 MLLT3 RAC1 CYP7B1 SMAD9 DERL1 WNT7A ITGA4 EFNA5 UBP1 DIO2 SLC7A5 TLE4 EPHB2 TNFRSF10B GABBR1 SLC1A2 MAN1C1 SEMA3A HSD17B7 CREB5 RPS6KB1 SUCLG2 PRKCE WNT2B EDEM1 MSH3 NTNG1 HTR1D CYP2C8 AK4 MTOR PDE4B NCOA1 CALCRL GCK ATP6V0E2 PRKDC OSBPL10 YWHAZ AQP3 GRIA4 SLC7A7 IL12RB2 FYN GLB1 EGFR PELI1 SNAPC3 APPL1 FOXP4 SLC22A1 SLC26A9 RRM2 NFASC CTNNA2 MCFD2 B3GALT1 NFATC1 BCL2 IRS1 TNK2 ATF3 CBR1 CYP7A1 IL1RAP NOTCH4 NAT1 GSTA4 SLC1A7 TOMM70 E2F2 CDC42 HLA-F PPP3CC GNAQ GRIK2 SDC2 MTHFR LPCAT1 EPAS1 PIGQ RIPK2 DSE AGO2 NAMPT CHSY3 ESR1 SEMA3E PFKP KCNK2 DPY30 SMARCA2 ALDH7A1 VDAC1 HMGCLL1 ACOT11 WIPF1 ALDH1L1 KHDRBS2 GABRA1 DGKI PLB1 JUN GNAI1 SMAD2 EPHA3 GHR POLD2 GPC5 CADM3 PBX1 SLIT3 CACNA1D SLC7A8 TRPM3 IL23R PTGDR2 SLC5A9 KCNQ5 GRB2 SLC8A1 HNMT NTRK1 AK8 SLC1A3 CREBBP ATP6V1E2 DGKD NT5E BNIP3 ABCC1 FZD6 PDE4D GSTA3 NPAS3 ELMO1 PIK3R1 PIP5K1A ELF1 GRHL3 WDR33 COPG2 SLCO4C1 RUNX2 CHIA SYN2 KCNMB2 XPO1 DNM3 EXO1 MAPKAPK2 SSX2IP MYH10 CHD5 TGFBR2 TCF7L1 STX6 MTMR2 ADCY5 FASLG ATXN7 PTPRD AGO1 CACNB4 CUL1 NGF FUT9 COL5A1 MTHFD1L MVB12B ST6GAL1 SLC9A9 COL4A1 GRAMD1B TPST1 TMEM108 ZP3 PDE10A LAMB3 ATF6 RNF43 ADCY2 AP2A2 SLC6A2 SERINC5 LCK MLH1 NPAS2 PAK2 ITGA1 TNFRSF10A NT5C3A CDKN1A GNG4 SDC3 SRD5A2 CACNG1 ATP6V1C2 SKI UGGT1 TPK1 MTR RPA1 ARSK CA13 JAK2 BIRC3 PIK3CD SLC22A8 GLUL PARD6G TP73 ITPR1 ARRB1 NOSTRIN BOC CBL HLA-DRA PLA2G2A RFWD3 CADM1 SCNN1G ROR1 GPC2 RRAGC AQP1 KCNN2 HACD4 ZBTB16 ST6GALNAC3 IFNLR1 HTR4 ITGAV CYP39A1 GRIK4 ABL1 FOXA1 CACNA1E BCAS2 RHEB DGKG COL5A2 MOCS1 AKR1D1 LRRC7 SLC22A2 ADCY1 DLG2 ARSB SLC2A2 SHANK1 NCK2 SPTB PRKAR1B FHIT MAP3K5 SLCO2A1 HDAC2 POMGNT2 SIRT5 KCNQ1 HTR1F ATP5MG FGF10 PANK1 CYP2C9 HDAC9 ATP2B4 SCP2 ABCC4 ELOVL2 ATP6V1B2 PATJ TNKS STX7 HDAC11 CA6 OSBPL9 ITGB3 PKP1 BLNK ENTPD3 NBN AKR1C3 DNMT3A COL11A2 RICTOR EXT1 AKR1A1 CAMKMT ATP6V0E1 YAP1 TSG101 CPA3 PAG1 ST3GAL1 NT5M PIK3CG CAB39 CPS1 NMNAT2 PSMD1 SLC9A1 UST PRKCI PLCB1 DYNC1I2 CHMP6 GBE1 PCSK1 NECTIN1 PSMC2 ALDOB XRCC5 MTA3 ABCB11 ST3GAL4 BMP10 KAT2B CASP8 ACOT7 MSRB2 FOSL2 TLE1 SPTBN1 LOXL2 SLC18A1 MECR DLL1 B4GALT1 AK2 PTGES ATP6V0A4 NTRK2 NTN1 MCOLN2 DUSP1 BAK1 EPHA8 ITGA6 PDE1A SCNN1B SFTPD P2RX1 RYR2 ABCG8 VAV3 KCNK1 CCT5 PPP2R5A SEMA5A CHST2 WWC1 MAP3K7 FLT4 PFKFB3 GRAMD1C CD247 RHBG MAD2L2 FZD1 CASP9 RUNX3 PDE11A TKT ALDH5A1 PCF11 PIGH IRAK2 WWTR1 MBOAT2 OGDH ACSL3 PDSS2 OSBPL3 PSMD13 SLC6A6 RSPO2 AMPD3 MOCS2 RXRA MSH2 MAPK14 IFIH1 SEC24A IGF2BP3 DDC KCNJ3 SLC8A3 PIK3CA JAK1 SLC22A11 PEX14 DUSP4 CSGALNACT1 NRP2 MEF2C FBXO5 COL11A1 TBXAS1 STAT1 MRE11 PKD2L1 PTPRF IL2RA HDAC4 DLG1 CDK6 PLXNA2 NCOA2 TEK ST3GAL3 HLA-E COL4A4 KCNIP1 AOX1 ALOX5 ABLIM3 CACNA1B RCC1 CHST13 SLC26A4 NMNAT1 PSMC1 LGALS3 TFDP2 TFAP2A SQSTM1 ERBB4 SGK1 AK5 CUL2 DPYD NEUROD1 LAMB1 BCL10 RPA2 C8A ST3GAL6 KCNJ5 PLXNA4 PLCB4 LSM3 PDX1 PRLR SLC6A11 SLC6A3 INSIG2 SLC1A1 ARSG PLCG2 EXOC2 ADCY3 AQP10 NUDT12 CMPK1 PADI2 DOCK2 ATP6V1G3 EIF3H CACNA1S B4GALT4 KCNJ12 ACTN2 GSTA2 ACSM5 PPP1R3C CHST3 SH3GL2 NCK1 CHST12 NPHP4 GRIN2A PLA2G5 NRG2 TNRC6A IRS2 NHEJ1 CHEK1 PLXND1 ABCB1 SYK PLCE1 ACACA MFN2 OSBPL6 PRKN PIGU GRIN1 ABCA12 LYN P2RX3 COL4A3 TEAD1 C5 RYBP AGTR1 FOXP1 BARD1 ADCY8 PTK2B CTH LCP2 HTR1E PTGS1 EPHA4 PCCB CER1 THEM4 GGPS1 GPC1 CDC16 SFXN1 LATS2 VEGFA RPA3

Column: mmc3.xlsx-D_Males_PartB-gene2
Genes (509): SEC23A MAPKAP1 B4GALT5 TKT TBL1XR1 ADCY8 ITGAL MSH3 MTA3 POLD2 TLE1 HDAC4 COL4A1 PTPRS SPTB SLC7A5 RICTOR GNAI1 CSGALNACT1 YAP1 ATXN3 TCF7L2 SLIT1 HLA-E NID2 EFNB2 ACO2 COL5A1 FUT2 E2F3 CITED2 ST6GALNAC5 DSG1 UST OSBPL1A PCSK2 PTGIS ITGA2 PFKP RRM2B CLTA ST8SIA5 TSG101 ATP1A3 IFNB1 HLA-DQB1 AKR1C4 ELOVL4 COPB1 PLCG2 HDAC11 GOT2 COL5A3 SDC2 CHST6 GCH1 DGKG LCP2 CUL5 CTU1 FOXA1 RPA3 PARD3 SLC1A2 RB1CC1 KCNN4 KAT2B CRYBB2 SLC8A3 ADCY5 SMAD7 COL1A1 SEMA3A LMAN1 DOCK1 KCND2 STX6 WDR33 OSBPL5 PDE4A FOXP4 LARGE1 FGF1 CASP7 ABCC1 WNT11 HK1 CACNA1A PRKACA NFATC1 DGKH GRB2 CHST1 ACAA1 SLC7A10 PPP2R1A REV3L CAPN1 SUCLG2 SLC1A3 PDGFB NOTCH3 LSS PCCA PDE2A DCC BMAL1 SLCO4A1 HCK CHST15 GRIN2A CHST3 OSBPL2 CREB5 SLC22A11 SLC27A5 DUSP1 GRIK2 WWC1 ASS1 CACNA2D1 HPSE2 ALOX5 ATP6V1B2 HMGCLL1 SULT2A1 BID PDE10A ST3GAL4 IL12RB1 NELFCD GPC5 ITGA9 GRIK1 ST6GAL1 MFN1 PTPN2 HTR4 ACOT12 SLC44A1 SLC6A1 INSIG1 SOCS1 PLA2G4A HEXB ATP6V1E1 ADCY2 PDSS1 STK3 NT5C TLE2 METTL22 ST6GALNAC2 ACTN1 HLA-B GRAMD1A GCK ACOT13 HLA-DQB2 NUS1 POLL EIF3F SEC63 PAK1 TNFRSF10A DLG2 PLB1 CHST2 ATP2B2 CHST12 WNT7B PTPRD ATP6V0A1 AK9 SRC SMARCA4 DGKB NGFR GALNT1 FLT1 KCNE1 ESR2 GTF3C5 IRS1 B4GALT1 GRIA1 AQP8 MAN1A1 ABL1 DIO3 ELMO1 SNRPB2 SEMA4D CPA3 PRKCB HNF4A RSPO4 RB1 SYK PTGDR SV2C STK11 SLC26A11 GLUD1 SLC1A1 EPHA4 WDR5 SHANK3 LIG1 PMAIP1 KCNN1 MCM3 SMOX C6 NFIC STX8 HTR2A YWHAH CADM1 SNRPD1 DUSP5 LRRC4C NUCLEOLIN HAO1 PRL RHAG FOXP1 CSNK2A1 STX3 SFXN3 CDON SMAD2 CDC27 UPF1 CBR3 SLC6A19 PTGES PLXNA1 NEDD4L CLCNKB CAB39L HNF1B XPO7 TNFSF10 EPHA7 GABBR2 TUBGCP3 GRIA4 PLA2G6 MOCOS GYG1 RPA1 ATP6V1G1 GNG7 KCNK1 BMP2 CHMP4B TANK RPS21 CACNB2 MTHFD1 NRCAM PRKAG2 VRK3 NRP1 KCNMA1 LIG4 SEMA3E ATP6V0D2 TP63 TBXAS1 XRCC4 CCT7 CACNA1B DUSP4 KCNJ6 B3GALT5 EXOC4 PRKN AK8 SLC26A3 PTK2 SH3PXD2A COL1A2 ATP6V1C1 IL2RB MBOAT1 ENPP1 ZAP70 SLC9A9 CTNNB1 AASDHPPT RAD51D LOXL4 NFATC2 RAMP1 PROZ DLG1 KCNK10 PELI2 UGGT2 PSMD2 PLA2G4C SYN3 ALDH1L1 NRG1 XYLT2 ATP2A1 ANGPT1 IL12A PIK3R5 SLC9A3 EGLN3 WASL AKR1D1 MYH14 ATP6V0A4 PIGT OSBPL7 SLC26A7 SH3GL2 SLC6A2 DGKI CBL MYH10 GHR COL4A3 CACNG2 HDAC9 PDE9A LATS2 CBX4 ROR2 CACNA1D JAK2 GOT1 CUL4A GSTA3 ENTPD6 TAB2 CYP46A1 AMOTL1 PRKCA SPTBN4 BAX NAT2 TFAP4 GSTA2 PSMA6 ABAT GABRG2 WNT9B COL11A2 CYP7B1 NDC80 MIEF1 MTHFD1L RBBP8 TPST2 GNG2 EPHB1 DYNC1I1 SREBF2 RAMP3 ELOVL2 WNT7A HSPH1 CEBPA PIGN CDC5L FOS GPC6 SOCS3 DOCK2 MAT1A HACD4 ST3GAL1 ABCG1 STX7 COL4A2 ATXN7L3 CTSG MAN1B1 JAG1 DMBT1 AGT PDE4D SLC8A2 NCF4 BCL2 ANGPT4 TOM1 LAMB1 PLXNA4 ABLIM1 ETS1 RBCK1 XYLT1 NECTIN2 NECTIN1 EPHA3 VPS37C PCM1 PLCB1 PDE1C KCNJ2 AQP1 MAPK1 NLRC5 SKIL IDH3B ORC4 ATP6V0E2 EXT2 PLAAT3 LAMA1 CACNG1 MAML2 LRRC8D PARD6B ADCY9 DUSP8 VAV1 AP1B1 JUND ARSB CSF2RB CPSF2 SLC1A6 ATF3 HDAC2 CD247 EPHB3 ABCC3 GRAMD1B POLD3 MME PFKL AK7 BLNK ARSG DAGLA NADK2 ALOX12 CHMP4C PIK3R1 PTGS1 INSR FZD6 RUNX1 GRHL2 IRS2 PCF11 AKR1C3 IMPA1 SLC6A4 KHDRBS3 IGF2BP1 AQP4 KCNQ3 MT1X MEF2C FOXP2 PIGP ESR1 ST8SIA3 TFAP2C ADA ACTB VAV2 HTR1E GRIK4 ABCC8 AKT1 SDC4 TEAD2 CARD11 OSBPL3 POLD1 KCNJ5 FTCD MVB12B EP300 TOM1L1 HEY1 STAT4 CASP4 ALOX15 HLA-C EGFR TNFRSF11A HMGCS1 ADCY1 DPYS RPTOR CYP2B6 KCNJ16 ITGB1 SLC22A3 SLCO2B1 LAMA5 SLC20A2 NEU3 ST8SIA6 FASN PLCB4 CASP8 PTPRN2 CDH2
